Gene lists read by software from the paper's tables and supplementary files (Rummagene). Names were converted to human gene symbols, whatever the organism studied; row order is not kept.

Genes (648): LGMN, TYMP, NFAT5, TIPRL, IGFLR1, MYL6, CACNA1E, ID3, HLA-DPA1, H3-3B, CYLD, GSDME, TANK, ORMDL3, GBP5, CCDC32, DRAP1, HSD17B10, REDIC1, C5orf15, FBXO22, RALGDS, MRPS6, TRIM22, CD80, EIF5, ZMAT3, DMXL2, RPS29, CHMP1A, KLF7, JUNB, KRAS, SOX9, ICAM1, ZNF24, TNFAIP3, SUPT5H, LY9, TMEM140, CAPNS1, GCA, TAFA2, SAP30BP, CD59, CYSTM1, POLR3D, ACADVL, IL4I1, TEX264, SLC41A2, IER3, RAB13, TAP2, RAP2A, ZC2HC1A, IFT25, DDIT3, SIRPA, WDR91, IDS, ZDHHC13, OAS1, PLEKHO2, ELOA, RPL39, HLA-DRB1, SYS1, INPP1, TNFSF10, ADCY1, MMP7, ZBTB21, TRIAP1, IRF7, KIFAP3, CSRNP1, SOCS3, KLK1, HS3ST1, ABCA5, PSMD4, DDX60L, VASP, IPO7, CCDC28B, MACC1, SLC2A6, COL9A2, TMEM168, IFIH1, CREM, PSAP, TSC22D1, ARHGAP5, IRF1, C1orf52, HCK, CYTH1, DTX3L, LACTB, CPEB4, UBE2A, USP12, CIMAP1B, IER5, IFIT3, SLC2A13, GPR155, ITGB2, INSIG1, ZBTB37, PIK3R5, OSER1, SLC5A3, ARID3A, SATB1, BAD, NIBAN1, CYREN, PDCD1LG2, GPX4, BATF, ZBED5, CPEB2, LY75-CD302, DDX60, SPOCK2, RYK, OPTN, DENND4C, ERCC1, SKIL, LIPA, ID2, MYO1C, SLC35B2, TMEM64, HLA-DOA, COMMD8, SERP1, MARCKSL1, LRRK2, APOL2, COX17, AP2M1, RAB21, CXCL10, IL7R, TSPAN33, POLR2E, SNX11, EXOC7, PLSCR1, MRPL49, CATSPERB, LYSMD2, EMP3, SYNGR2, NFKBID, NFKB2, FAM13A, CD2, GBP2, PLAAT4, HERPUD2, SLC5A10, MTMR9, TPT1, TNFRSF10B, SPINT2, DUSP2, NFKBIZ, FNTA, RHOT2, S100A4, JSRP1, TRIM9, CD9, CD55, SLAMF7, LY6E, WDR1, WDR13, FSD1L, IL32, PSME2, NAMPT, MOXD1, IMPA1, CXCL9, ITGA1, ATP8B4, SMIM29, CTSH, LSP1, PTPRO, TMED7, PHPT1, ITSN2, MGLL, TYK2, TNIP1, SMAD7, ATAD1, ADPRH, MS4A7, ZNF775, APOL6, DUSP22, SLC25A46, CLNK, ATF5, SPATS2L, VRK2, GPR132, PBX3, HFE, PNKD, PAGR1, MAPK8, PDLIM5, CD68, FRK, GRN, PLEC, OSGIN2, IKZF2, PSMA6, LY75, ACP5, CBX6, DOP1A, GAS7, PGAP6, STAT5A, FZD6, USF1, NBR1, CCNDBP1, POLD4, SLC75A1, CDKN1A, NAGK, AKIRIN1, PASK, ZC3H12A, COX19, IRF9, RSAD2, TMED7-TICAM2, ARMCX3, CYBA, GPR137, RASGEF1B, SNX20, SAMSN1, HERC5, CD70, SAMD9, KIF3A, FTL, LAMTOR3, CCL22, TTPAL, MECOM, DNAAF9, CNR1, PPP1R15A, ADAP1, FBXO8, BCL2, MS4A1, H1-0, RFFL, KLF6, OASL, PLIN2, LAMP1, SLC39A1, NOP53, IFIT5, DNAJC5B, F11R, TMBIM1, CHCHD1, ISCU, PRKAB1, MFF, PPM1A, ABCA10, RAB9A, UPP1, SEPTIN8, DSE, HLA-DRA, TLR1, BACH1, FTH1, AHR, ATP6V0B, GBP4, JUN, PTPRK, PYHIN1, ENSA, TRIP10, BLZF1, BAX, PDCD4, FDXR, MS4A6E, EMC10, DUSP7, DUSP4, LYST, HLA-DMA, PIK3IP1, TMEM120B, TFE3, EDA2R, TRAF1, LTB, GABARAPL2, PTPN7, FEZ1, GADD45B, PLEKHA3, DENND1B, CFLAR, ARHGAP45, NFKBIB, UBE2Z, HERC6, BST2, TDRD7, CPD, ATF3, AHNAK, SCRN1, LTA, VPS26C, ROR1, DR1, IL2RG, ART3, LDLRAD4, BATF3, CC2D1B, OFD1, MRNIP, RGS1, BLOC1S2, PIK3CA, TNFSF9, LPIN2, HLA-DQA1, CCDC88B, STK4, LIMD2, SAT1, CRIP1, APOBEC3G, OSMR, JUND, MKNK2, CMTM6, COXFA4, CSF2RB, EIF4G2, NFKB1, WDR86, C3orf38, PTGIR, SLCO5A1, TRAPPC4, AEN, OGFR, FRMD3, COMMD3-BMI1, CLDN14, CD82, ELOVL1, ERAP2, SOD2, CLIP2, RINL, ITK, C1orf56, WARS1, ITM2B, ARHGAP31, COX4I1, NABP1, ANAPC11, EMID1, STARD4, HLA-C, STAG3, MXD1, LGALS3, ALCAM, LSAMP, C19orf53, ZNF627, ARPP19, ZNF460, PARP10, IZUMO4, S1PR2, IFRD1, GRINA, ACKR3, TNFSF13B, RPL29, PDE4B, HLA-DPB1, CTSB, SLC25A24, AP1S2, MEX3C, TNFRSF14, TFRC, EMILIN2, TMEM9B, NECAP2, CAMSAP2, NUB1, IL15, EME2, NBN, IFI35, TC2N, C14orf119, HLA-B, CD86, ETV7, PLEKHJ1, CHMP2B, PIM3, BIRC2, CAPG, GRHPR, DEDD2, TRIM5, ANXA5, F13A1, GPC5, TRADD, LGALS1, ADAM8, TBC1D17, IL12B, ST6GALNAC6, CD79B, MR1, CCNG1, SUPT4H1, KYNU, BIRC3, CNOT7, SYT11, TBC1D4, ITGB3, ZNFX1, ZBTB33, CD274, S100A6, DCLRE1A, ACSL1, DAPK1, IL7, HLA-F, NCOA7, TSC22D4, TMTC3, MAP3K4, CCNL2, DRAM1, EPSTI1, SNN, CPM, PSME1, UNC119, HTRA2, CLEC17A, CXCL13, CASP7, TAP1, ICAM3, SAMD9L, ZNF267, BEST1, CD58, UBC, DBNDD1, NDUFB5, RASSF2, DUSP3, ADORA2A, NFKBIA, DOCK4, HLA-DRB5, TNFAIP2, BIN1, ABCA6, KIAA1217, PLXNB2, SQSTM1, COMMD3, MCRIP1, RHOF, MAP1LC3B, UHMK1, PLA2G4C, PRKAR1B, DHRS7, PIK3R2, PMAIP1, FAM241A, PON2, RPS27L, PPP1R9B, SPIB, MMP20, UPB1, STAT6, SECISBP2L, MDFIC, IL17RB, ATP6V1B2, MDM2, NT5DC1, TGM2, PEBP4, PIN1, TRAFD1, TNF, RRM2B, RPS6KA1, BMF, POLR2L, RGS16, ARHGAP10, CCND2, NFATC4, TLR6, RFX5, PTPN13, HELZ2, RO60, MYL6B, DUSP11, DNAJA1, SPSB3, DGKH, N4BP2L2, OAZ1, ARID5A, WIPI2, ZBTB10, FAS, FBXW5, IFIT1, IFI30, SRGN, HAPLN3, TM7SF3, MACO1, CDC50A, MAFF, ADARB2, HLA-A, RRAGC, SDCBP, DUSP10, ACTA2, PEA15, DMD, VPS50, MCOLN2, TNFSF4, MVP, SHFL, FNIP2, USP18, PTP4A1, TNIP2, PTPA, KLHL9, FSCN1, PXDC1, FURIN, BMI1, PLEKHO1, BCL2L1, IFIT2, SLC8A3, ZC3H12C, IFI44L, TACC1, LAMP3, NFKBIE, BANF1, TNFSF11, CTSZ, DPP7, FMNL3, MICAL1, CCDC39, MS4A14, NCF1, OAS3, SGPP2, DOK2, NUDT4, KCNMA1, KDM2B, PPCS, HIGD1A, SELENOK, CGGBP1, SLAMF1, CD40, PSMA2, NDFIP2, SHOC2, TMOD2, RAB11A, AP1G2, SEPTIN9, EDF1, CCDC50, CD302, LPCAT1, GNG2, LMNA, BCL2A1, BSG, MFSD2A, EBI3, SELENOW, PCGF5, CXCL8, IRF5, IL10RA, CD83, INTS6
Column: JEM_20160248_TableS1.xlsx-SuplementaryTable1-Unnamed_1
Caption: Supplemental Material (Excel file)

Paper: PMC5030804
